Paper: PMC11982978
Gene lists read by software from the paper's tables and supplementary files (Rummagene). Names were converted to human gene symbols, whatever the organism studied; row order is not kept.

Column: mmc2.xlsx-WT_Hits-Dataset_S2_Hit_sequences_from_Y2H_screens
Genes (118): RGL1, SMARCD3, SYDE2, GTF3C1, DENND2A, CFAP54, L3MBTL3, PTPN7, JAZF1, TACC1, MGA, PTPRE, KMT2E, KATNIP, AGAP3, MAP2K1, MAPK8IP1, TFR2, PPARGC1A, RIN2, UTP23, ANKRD12, SOX18, SMG1, ATP8B1, SCARF1, B4GALT5, LRP2BP, PEG10, KLC2, KMT2C, DDX54, SEC63, SUPT20H, ZNF493, MAP2K6, CENPC, TNRC18, TTLL6, MAP9, ZNF675, ASPM, BCL6, BANP, MED6, MTX3, GNAS, ARHGAP31, DOCK6, FBF1, MTOR, RBM28, IWS1, ROR1, HAS3, CMYA5, PLCZ1, ARHGEF2, RAP1GAP, MTUS1, GLT8D2, HPS4, ISG20, ABCA7, ZNF534, DNAJC27, SMARCD1, ZBED6, BAZ1A, TRERF1, GAB1, ZMYND15, MIDEAS, CRNKL1, RNF151, ANAPC5, EPM2A, FCRLB, TTN, FAAP100, NSD1, ATXN7L3, WWC1, GLB1L3, DISC1, NBAS, MLYCD, CMIP, PROX2, SP100, MAP3K19, DCAF11, NOL9, POLR3C, MLXIP, TBX2, ESR1, GAB2, ZBTB45, SIN3A, RREB1, PRAME, CBX7, BEND5, PTPN5, MAP2K2, MELK, IFT140, MCTP2, AEBP1, FLRT1, TTC28, LIG3, RHBDF2, TAGAP, MAP2K3, PCLO, MLXIPL

Column: mmc2.xlsx-D319N_Hits-Gene_name
Genes (123): MAP2K3, ZBTB47, PEG10, NOL9, TTLL11, SUPT20H, ITSN1, GRIK2, TTLL6, APOB, IRS4, GAB1, GTF3C1, ASXL2, CENPC, GAB2, MTUS1, CMYA5, ZMYND15, MELK, AGAP3, CBX7, PON2, PLEC, TTC28, OSGEP, MCTP2, MAP2K1, RALGAPA2, MIS18BP1, MAP2K2, B4GALNT4, DENND2A, PROX2, NBAS, MAP2K6, TAX1BP1, MLXIP, KATNIP, MIDEAS, BCL6, MTX3, MAPK8IP1, CDAN1, DNAH7, KEAP1, TFR2, HPS4, RREB1, TAGAP, PTPRE, TTN, CRNKL1, DDX6, KMT2C, KMT2E, PPARGC1A, FCRLB, TULP4, ARHGAP31, INPP4B, NSD1, PIGN, GLT8D2, CHD3, EPM2A, ROR1, INSR, ZBTB45, FBXL5, DNAJC27, DCAF11, RIN2, TRERF1, GTSE1, STMN4, CTU2, MTOR, MED6, SNX14, B4GALT5, RNF10, IWS1, INTS1, FLRT1, ZNF770, RGL1, CFAP54, ANK1, ASPM, TBX2, SIN3A, GNAS, SYDE2, INTS9, JAKMIP1, ZBTB25, SMARCD3, ELK1, PRX, CPED1, JAZF1, BANP, EIF3M, TPTE2, SOX18, ZNF624, RHBDF2, BEND5, L3MBTL3, MAP2K7, DGCR8, ATP6AP1, KASH5, ZNF534, RAP1GAP, SCARF1, RNF151, MGA, CTR9, TRPS1, SMARCD1, CMIP

Column: mmc2.xlsx-E320K_Hits-Gene_name
Genes (149): INTS9, MAP2K6, INTS1, CDK5R2, B4GALT5, B4GALNT4, MIDEAS, TFR2, GNAS, MAPK8IP1, JAZF1, DOCK9, TAX1BP1, KMT2E, PLCB3, TSHZ1, CTR9, RREB1, GAB2, RNF10, AHNAK, TTLL3, TBX2, GTSE1, ATAD5, MTOR, SMARCD1, VPS13C, BLTP1, OSGEP, SEC63, ZNF534, USP9Y, SNX14, DOCK6, RBM44, MELK, CMIP, PRX, PRPF8, RAP1GAP, SUGP2, DMD, DOCK5, HPS4, TTC28, SBF1, BEND5, CRNKL1, PARD6A, SMG1, NCAPG2, ZMAT1, MIS18BP1, INSR, AHI1, ARHGAP31, ZBTB45, MGA, SIN3A, PEG10, DDX6, IWS1, METTL17, ANK1, RNF151, ELANE, ZBTB20, SRGAP3, PROX2, MAP2K1, FLRT1, PIGN, GRIK2, MAP2K7, MCTP2, B3GNT7, APOB, CMYA5, RIN2, CDC42BPB, SMARCD3, GUCY2D, GAB1, DNAJC27, NSD1, ROR1, SYDE2, DCAF11, MYO1D, KATNIP, NOL8, TAPBP, NBAS, CENPC, PCLO, RGL1, TPTE2, SCARF1, BCL6, CFAP54, PLEC, PPARGC1A, ELK1, TTN, INPP4B, L3MBTL3, PTPRE, EPM2A, LEMD3, SON, USP5, BANP, SYBU, TRERF1, ZMYND15, FBXL2, MTX3, MED6, TTLL11, ASPM, RHBDF2, ZNF770, ASXL2, PRRC2A, TRPS1, GLT8D2, EIF3M, TAGAP, FRY, KMT2C, CHD3, COL16A1, SUPT20H, IRS4, CBX7, ATP6AP1, JAKMIP1, MAP2K3, TG, KSR1, CHUK, IRAG1, CTU2, RAMP2, DENND2A, ATP10A, ZBTB10, AGAP3

Column: mmc4.pdf-3-Unnamed_0
Genes (13): ARHGEF2, PTPN5, CBX7, AEBP1, ELK1, ZBED6, MAP2K1, MAP2K2, FAAP100, MLXIPL, DISC1, MIDEAS, ANAPC5

Column: mmc4.pdf-4-Unnamed_0
Genes (20): TACC1, GLB1L3, FAAP100, ISG20, TNRC18, ANKRD12, AEBP1, ABCA7, LIG3, ANAPC5, ZNF493, POLR3C, PTPN5, HAS3, ZNF675, ASPM, PTPN7, BAZ1A, DISC1, KLC2
